Paper: PMC8928061
Source: Rummagene, which extracts columns of genes from supplementary tables. Genes are given as human symbols even where the study used another organism, and not in the table's order.

Column: fphys-13-846003.nxml--Unnamed_0
Genes (18): CCL5, IL18, IL7, IL5, MIF, IL4, CXCL9, IL13, CXCL10, TNF, IL6, IL17A, CXCL12, IL1RN, CCL2, IL2, IL10, IL9
